Paper: PMC11561642
Gene lists read by software from the paper's tables and supplementary files (Rummagene). Names were converted to human gene symbols, whatever the organism studied; row order is not kept.

Column: ao4c06177.nxml-Table_1-number
Genes (3): EXOSC10, EXOSC2, EXOSC9
